Paper: PMC10614628
Source: Rummagene, which extracts columns of genes from supplementary tables. Genes are given as human symbols even where the study used another organism, and not in the table's order.

Column: pnas.2309989120.sapp.pdf-4-Closest
Genes (7): RNF149, BRSK1, CHLSN, HAUS1, CRBN, XK, ARHGEF9

Column: pnas.2309989120.sapp.pdf-5-CAPN5
Genes (10): TMPRSS2, TFF1, DKK4, HMCN1, GFUS, VIM, XK, PRSS23, KLHL20, CRBN

Column: pnas.2309989120.sapp.pdf-6-MATN2
Genes (21): ZFTRAF1, SCD, XK, CSAD, DDX52, UFM1, UBE2N, ODC1, KLHL6, TBCD, SMU1, KIF20A, PLEKHM2, RAP1B, DCTD, TKT, ADAMTS3, MCM2, SYS1, MZT2A, USP6NL

Column: pnas.2309989120.sapp.pdf-7-CHMP4B
Genes (28): ASF1A, TOGARAM1, KHDRBS3, TNNI1, GNPNAT1, SETD2, AGRN, FAM184A, CDK11A, CXXC1, NSF, TCOF1, ADK, P4HB, GJA4, CACYBP, ZNF609, NUDT16, SULT1C2, TMF1, OAT, XK, NRG2, TMPRSS9, RABIF, MAP3K10, NKAP, SEC22B

Column: pnas.2309989120.sapp.pdf-8-SEC61A1
Genes (23): CALHM5, KLHL20, MARK1, EIF3B, CFP, HDLBP, IQGAP1, KMO, CYP2J2, KDM3B, SVEP1, GCHFR, XK, ALCAM, LRRC59, UMOD, MPC2, HMCN1, ARID3A, ZNF365, FTH1, COL6A5, CALU

Column: pnas.2309989120.sapp.pdf-9-MATN2
Genes (15): XK, HMCN1, GFUS, NEXN, ACTA1, TPM1, CRBN, MYH2, MYH6, CKB, SERPINB9, SRRM2, MYOM2, OBSCN, TFF1

Column: pnas.2309989120.sapp.pdf-10-NA
Genes (17): RGR, MXRA5, CKMT1A, HEBP2, XK, TNNC1, SERPINB9, LRP6, CRBN, ACTA2, CALM3, SFRP1, TFF1, ALCAM, COQ3, CMTM7, SOD1

Column: pnas.2309989120.sapp.pdf-11-FN1
Genes (22): MYO18A, MYO1A, TMPRSS2, TTN, CUBN, PCMTD1, REEP2, COL4A1, SFRP2, XK, DNAJC30, MALRD1, AAMP, P2RY12, ERGIC1, CSNK1D, RGS4, CSMD3, SALL1, NEXN, MYL5, VGLL2

Column: pnas.2309989120.sapp.pdf-12-NID2
Genes (25): RPL18, RPL13, NUP58, LTV1, ADGRL3, RPS6, ATP6V1G1, TCF7L2, SURF6, TCOF1, GAPDH, ACIN1, B3GALT5, XK, TNNC1, CHD7, HDLBP, SET, TXNDC16, SCAF8, NKAP, VTI1A, UCP2, RPS25, CWC22

Column: pnas.2309989120.sapp.pdf-13-AC106886_5
Genes (10): XK, ITPKB, NSUN5, RPL35, GREB1L, TWIST2, NUCLEOLIN, MTHFD1, ABCF1, DDX21

Column: pnas.2309989120.sapp.pdf-17-Closest_human_gene
Genes (20): CKB, MYH6, MYH2, NEXN, ACTA1, SERPINB9, OBSCN, SNAI2, TBX6, TPM1, CRBN, MESP2, MYOM2, MYF5, ZIC3, ACTA2, TBX18, TNNC1, CKM, EEF1A1
